Source: Rummagene, which extracts columns of genes from supplementary tables. Genes are given as human symbols even where the study used another organism, and not in the table's order.

Genes (52): FGFR4 POLE AR EGFR RARA SRC JAK2 RAF1 FGFR1 MAP2K1 ERBB4 BCR LCK MAP2K2 ERBB2 NTRK1 KDR BRAF CSF3R HDAC2 SMO PDGFRA CDK4 RET FGFR3 FLT1 DPYD CDK6 GRIN2A MET CD274 CSF1R SLC6A3 TNFRSF17 JAK1 FLT3 GABRB2 EPHA2 FGFR2 ESR1 NR3C1 PDGFRB HDAC7 NTRK3 DNMT1 ABL1 TOP1 KIT DDR2 FLT4 PIK3CA ATP4A
Column: 41598_2024_68565_MOESM1_ESM.xlsx-ST8-Table_S8_Heatmap_of_proteins_predicted_to_be_druggable_and_involved_in_clinical_trials_ChEMBL_score_0_9; 41598_2024_68565_MOESM1_ESM.xlsx-ST10-Unnamed_1

Genes (296): ARHGAP35 RB1 BCOR MYC CBFB CDH11 RNF43 CBL NUP98 CSNK1A1 TET1 CLTCL1 ACVR1 PRF1 NBN DDB2 LMNA TBL1XR1 DCTN1 SMARCE1 AREG BARD1 BCL9 HRAS GNA11 ELL JAG1 SDHC VHL BCL11A POU5F1 SDHB CBLB CCNE1 CUX1 BCL10 TLL1 FANCD2 TCEA1 BRCA1 FANCG FAM131B SND1 TCF7L2 STAT6 CALR MAX BAX HOXA13 YWHAE NF1 MAML1 GATA2 FOXO3 BCL6 LATS1 CDH1 RNF213 USP8 MARK3 SIRPA CYLD MSH5 STRN RPL10 NTHL1 SF3B1 EPS15 BRD7 DNMT3B ARID1B SETBP1 HLA-A HIP1 HMGA2 SMAD4 SETDB1 RPL5 TPM4 MUC4 ARID2 ATRX LPP STK11 NRG2 LEF1 HNF1B MSH6 BCL9L NRAS FLCN AXIN2 CTNNA1 EED PAX3 STAG2 DLL1 NDRG1 USP6 FBXO11 ROBO2 SDHAF2 WDCP FAS KIAA1549 POT1 NFKBIE XPA DROSHA ING1 TFG FHIT CDKN1A CDKN2A MYB KLK2 XPC CLTC SUZ12 CD28 REL CD79A MYH9 APC BLM TSC2 CCND2 MAP2K4 PTCH1 ZMYM2 FAT4 TP63 TRIM24 USP44 KAT6B FANCF VAV1 ERCC2 SGK1 RECQL4 RMI2 PHF6 NRG3 CNTRL FEN1 BCL11B ZFHX3 DNM2 HMGA1 PSIP1 CTNNA2 PABPC1 CARD11 KMT2D FOXO1 IRF4 BCL2L11 CASP8 SOX2 NCOR1 MALT1 NF2 LRP1B RHOA TET2 PRKAR1A MYD88 MITF TPM3 CDKN2C TMEM127 PCM1 GNAQ SPOP DICER1 TNFAIP3 IKZF3 ANK1 MYCN MAML3 PICALM MED12 BRCA2 SH3GL1 KLF4 GATA1 RASA1 ATF7IP DDX41 KDM6A HNF1A SETD2 RAD51B IRS4 TRRAP SOX17 CTCF POLQ PPP2R1A CDH10 LIFR AKAP9 PDGFB MSH3 FGF5 NCOA2 RANBP2 RAC1 MLH1 GATA3 AMER1 EBF1 IRS1 BCORL1 CEBPA HLA-B CNKSR1 ASXL1 GNAS ATG7 TPR FANCA FOXE1 ASXL2 KLF5 TMPRSS2 PREX2 CCND3 NBEA COL4A2 SRSF2 PBRM1 PRDM1 IL6ST MAF PMS2 TSC1 DOCK8 ACVR2A SMAD3 NKX2-1 NUP214 ZNRF3 SH2B3 TP73 B2M ACVR1B TRAK1 FANCE CDC73 SMARCA4 PPP2R5A SOS1 PML MUTYH BUB1B NSD1 ZBTB16 CDKN1B FOXA1 MLH3 SOX9 FANCC BRIP1 COX6C NFATC2 MSN EXT1 TBX3 PLCG1 U2AF1 DCC NCOA1 SMAD2 CCNC GOPC MYO5A FBXW7 MDM4 ARNT IL7R CHD4 HIF1A MECOM FAT1 ERCC4 BIRC6 IKZF1 RPL22 SMARCB1 QKI ACTB STAT5B MSH2 CUL3 KMT2C
Column: 41598_2024_68565_MOESM1_ESM.xlsx-ST9-Table_S9_Heatmap_of_proteins_predicted_to_be_druggable_but_not_yet_involved_in_clinical_trials_ChEMBL_score_0

Genes (184): SRSF2 FBXW7 FLCN KMT2D RAC1 SF3B1 CASP8 CD79A ACVR1B SMARCE1 CDKN2A LEF1 FHIT SETD2 CDC73 APC TSC1 ANK1 CCND3 EED CD28 PHF6 MALT1 AMER1 YWHAE MDM4 SMAD2 SDHAF2 DNM2 RANBP2 MYC CCNC GATA1 CDH1 MYD88 MUTYH ACVR2A TPR POU5F1 ACVR1 KDM6A PREX2 RB1 TSC2 FOXO3 BIRC6 PRKAR1A MAML3 VAV1 ATRX TRIM24 MITF GNA11 ROBO2 SGK1 SOX9 TBX3 NRG3 SOX17 PPP2R1A ATG7 NF2 MARK3 NF1 NFKBIE RPL10 PAX3 RASA1 SMARCA4 RNF43 ARHGAP35 FANCG PABPC1 SND1 ZMYM2 DDX41 ARNT TET1 SOX2 BAX IL7R ASXL1 STAT6 PPP2R5A NKX2-1 CTNNA2 NCOA1 SMAD4 HRAS BCL9 NCOR1 NBN NSD1 STK11 ASXL2 ARID2 POT1 PDGFB HNF1A DDB2 CDKN2C CCNE1 TBL1XR1 SPOP PCM1 SDHB HNF1B KLF4 IRS1 FBXO11 CBLB NCOA2 ERCC2 CUL3 ARID1B DCC AKAP9 FOXE1 GATA3 BCL2L11 CDKN1A NUP214 SETBP1 GNAQ AXIN2 STRN FAS PTCH1 CBFB MECOM CSNK1A1 LATS1 GNAS DOCK8 SDHC USP6 PML HMGA2 DLL1 CDH10 CBL PLCG1 TMPRSS2 SOS1 MAP2K4 LMNA CNKSR1 FOXA1 CTNNA1 GOPC CYLD TCEA1 RHOA SMAD3 NRAS ING1 LRP1B GATA2 MAF CARD11 MYO5A BCL10 NRG2 CDKN1B MAML1 KAT6B ACTB MYH9 NFATC2 JAG1 STAG2 FOXO1 HIF1A MAX BUB1B SUZ12 SMARCB1 FGF5 CEBPA NBEA TRRAP CHD4 USP8 PRDM1
Column: 41598_2024_68565_MOESM1_ESM.xlsx-ST11-Table_S11_Distance_score_of_shortest_pathways_from_druggable_cancer-driving_proteins_to_hallmarks_of_cancer; 41598_2024_68565_MOESM1_ESM.xlsx-ST12-Table_S12_Ranking_of_druggable_cancer-driving_proteins_with_shortest_paths_to_cancer_hallmark_phenotypes

Genes (26): PREX2 MUTYH SMARCA4 CDKN2A ACVR1 BCL10 VAV1 CDKN2C NFKBIE ASXL1 CASP8 DNM2 TPR CCNE1 RB1 HRAS NBN ATG7 JAG1 BUB1B TSC1 NRAS CSNK1A1 SETD2 MARK3 PPP2R1A
Column: 41598_2024_68565_MOESM1_ESM.xlsx-ST15-Table_S15_Druggable_cancer-driving_genes_per_TCGA_PanCancer_type

Genes (89): NOTCH1 TP63 EP300 SMARCA4 TSC1 PTEN RNF213 ETV6 ERCC2 GRIN2A PIK3CB TRIP11 ASXL2 TSC2 ARID1A RHOA PBRM1 TP53 ELF3 ERBB4 KMT2C ARID1B MDM2 BRAF HLA-A H3C2 ATM STAG2 NFE2L2 GNA13 SETD2 CDKN2A KDM6A KLF5 PIK3CA KMT2A BRCA2 MEN1 CDK12 ZFP36L1 NOTCH2 ARHGEF10 TAF15 GPAA1 CREBBP FGFR3 KRAS CHD2 SF3B1 RB1 DDB2 FLT4 ASXL1 RXRA FANCF ARHGAP5 ERBB2 SMC1A ARHGAP35 BIRC6 KMT2D AKAP9 FAT1 FBLN2 HSPG2 ERBB3 LRP1B PSIP1 NCOR1 ZNF429 BRCA1 CDH1 TRRAP PREX2 CASP8 CDKN1A SNX29 CYLD PTPN13 CSMD3 HRAS FBXW7 LRIG3 IDH2 RBM10 MYH9 NF1 FGFR1 FAT4
Column: 41598_2024_68565_MOESM1_ESM.xlsx-ST15-Unnamed_1

Genes (117): MYH9 KDR GATA3 CLTC GNAS MUC6 PIK3CA SPEN FAM135B NF1 AKT1 ABL2 RB1 CTNNA2 MAP3K1 ATP1A1 MECOM DDX3X ARID1B ARID1A PTPRD PLAG1 USP6 MDM4 RHOA HRAS MTOR ERBB3 BAP1 ZFHX3 KMT2C UBR5 HSP90AA1 MAP2K4 MEN1 NTRK1 CSMD3 LRP1B HOXC13 BIRC6 MED23 ARHGEF12 RNF43 CSPG4 PIK3R1 FBXW7 MYO5A CCNE1 ALK CUX1 CTNNB1 NOTCH2 KAT6B CREBBP FAT1 NCOR1 KDM6A FGFR2 PTEN ETV1 CDKN1B FAT3 CDKN2A ARHGAP35 DNMT3A BRCA2 IKZF1 CHEK2 SMAD4 CACNA1D CASP8 CYLD AKAP9 ERBB4 AFDN BRCA1 BRAF SF3B1 LATS1 CTCF GRIN2A NOTCH1 KRAS MAX PPM1D RHPN2 TSC2 ESR1 TP53 FGFR1 SMARCD1 JAK2 ZXDB TBX3 CBFB FOXA1 KMT5A POLD1 CSF1R NCOR2 EGFR ELN KMT2D H3C2 NFKB2 RGS7 ATM CDH1 RUNX1 MYH11 EPHA3 ERBB2 NUMA1 TBL1XR1 KLF4 FAT4 EIF4A2
Column: 41598_2024_68565_MOESM1_ESM.xlsx-ST15-Unnamed_3

Genes (44): EP300 HLA-B NOTCH1 MAPK1 PTEN SMAD4 CLIP1 ARID1A AKT1 SIRPA PBRM1 NFE2L2 KEAP1 TP53 SPEN KMT2D B2M TGFBR2 CYSLTR2 ERBB3 RAC1 CASP8 LATS1 FBXW7 STK11 STIL CDK12 PIK3CA NSD1 NF2 KRAS KMT2C MED12 FAT1 NUMA1 SRSF2 ERBB2 RB1 EIF3E HLA-A ERCC3 ACSL3 KLF5 BAP1
Column: 41598_2024_68565_MOESM1_ESM.xlsx-ST15-Unnamed_5

Genes (87): RNF6 ARID1A BCL9L MAP2K1 FGFR1 KMT2C FAT3 EPHA7 RBM10 DUSP16 CHEK2 SMAD3 FLCN CSMD3 SIRPA CTNNB1 FAT4 TP53 SOX9 LATS2 ERBB3 BIRC6 MAP2K4 FBXW7 ATM DICER1 PIK3R1 PIK3CA ERBB2 NCOR2 GRIN2A ROBO2 SMAD4 KRAS FANCD2 HLA-A CARD11 USP9X AKT1 BCL9 ACVR2A JUN CDKN2A CDH1 GNAS TCF7L2 MAP3K1 PPP2R1A RSPO2 BCORL1 EGFR TAF1L BMPR1A SLC34A2 RRN3 RAF1 NRAS RNF43 MYH9 ELF3 ARID1B SMAD2 TGIF1 CYLD MTOR MUC20 AFDN BCOR SMARCA4 MUC6 PTPN11 APC HRAS NBEA DCC BRAF ZFHX3 PTEN PCBP1 TBX3 USP6 LRP1B PARP4 AMER1 TSC2 EP300 ERBB4
Column: 41598_2024_68565_MOESM1_ESM.xlsx-ST15-Unnamed_7

Genes (90): SETBP1 CTNNB1 NBEA FAT1 CDH1 NUMA1 CDKN2A LRP1B PTEN ZNF208 MAP2K4 ERBB4 H3C2 CDX2 CSMD3 KRAS AR RNF213 NF1 HLA-B KMT2D KAT6A PTPRT PIK3CA PTPRD EP300 AKAP9 BIRC6 CLIP1 GRIN2A RAP1GDS1 TCF12 RB1 TRRAP TGFBR2 PBRM1 HLA-A ASXL1 TLL1 NSD1 KDM6A NOTCH2 GRM3 NKX2-1 CTNND2 TSC2 PREX2 NCOR2 AXIN1 TGFBR1 CREBBP NFE2L2 HDAC4 ROBO2 DCC NUTM1 NOTCH1 SETD1B APC PTCH1 EPHA3 ZNF750 POLD1 FMN2 KMT2C KMT2A TEC ERBB2 CDH11 PIK3R1 SMAD4 ARID2 RNF43 ZBTB16 NTRK3 CBL IL7R ARID1A SMARCA4 BAP1 MSN MUC6 ATM ZNF331 MYH9 CANT1 FBXW7 FAT4 TP53 GNAS
Column: 41598_2024_68565_MOESM1_ESM.xlsx-ST15-Unnamed_9

Genes (52): MED12 QKI FLT3 LRP1B AXIN1 AR KNL1 CSMD3 RPL5 MAP3K1 FAT1 PIK3R1 COL1A1 ZEB1 BRAF BCL11B ATRX BCOR DCAF12L2 EWSR1 FGFR4 PTEN EGFR PIK3CA SETD2 RNF213 NVL RB1 CDH1 CUX1 IDH1 CDKN2A FAT4 FANCC MYCN SMO TP53 TCF12 UBXN11 PDGFRA STAG2 TAL2 PCM1 CREM LZTR1 PTPN11 ARID1A NF1 PIK3CB KMT2D ZFHX3 ACSM3
Column: 41598_2024_68565_MOESM1_ESM.xlsx-ST15-Unnamed_11

Genes (106): ARID2 ARID1A AKAP9 EPHA7 PTPRC PTEN PREX2 IL7R CLTCL1 ZNF429 STAT3 SETDB1 GMPS ROS1 CDKN1A KMT2B HNRNPA2B1 USP9X TAL1 CARD11 DNMT3A EP300 CDKN2A PMS2 CDKN1B KEAP1 SETD2 NBEA SMARCA4 NOTCH1 GNAQ TP53 DDR2 ERBB4 FLT4 AXIN1 NFE2L2 FAT3 CSMD3 TOP1 IDH1 RB1 ZFHX3 NCOR2 RANBP2 WNK2 KMT2A KRAS HNF1A GNAS LRP1B CIC CREBBP MAPK1 RGPD3 FAT4 TSC1 CDH11 NF1 ARID1B ACVR2A CLTC BAP1 TCF7L2 MEN1 PIK3CA RUNX1T1 FBLN2 SDHA BCR NRAS PABPC1 PTPRT APC BRCA2 CTNNB1 CD209 ATM RPL22 GRIN2A TSC2 RPS6KA3 ZNF521 MAP3K1 TPR TFG LZTR1 KLF4 ALK RNF213 CACNA1D POLD1 CTNNA2 DCC USP6 MTOR USP8 LEF1 DHX9 BRD7 TET1 NF2 IL6ST SMO KMT2C KMT2D
Column: 41598_2024_68565_MOESM1_ESM.xlsx-ST15-Unnamed_13

Genes (80): NCOR1 TGFBR2 NF2 MYH9 LRP1B SMARCA4 ASXL1 USP9X HLA-A FAT1 MB21D2 TRRAP CTCF KMT2D CCND1 KDSR DDX3X TP63 BRAF FAT3 GNAS BAP1 CHD4 RANBP2 ARHGAP35 ACVR1 BIRC6 CSMD3 CSF3R AKAP9 CTNNA2 KDM5C ARID1B POLQ NOTCH1 NSD1 RAC1 NOTCH2 FGFR3 CDKN2A SETD1B SMAD4 CYLD MAPK1 EP300 KDM6A PTEN CLIP1 AXIN1 HRAS FAM135B FBLN2 RB1 AJUBA APC MPL ARID2 PIK3CA FAT4 ZMYM3 HLA-B RASA1 CIITA CASP8 FBXW7 KIF5B B2M CTNND2 NFE2L2 CREBBP TP53 ZFHX3 GRIN2A PIK3R1 MIB2 NF1 SDCBP RBM15 KMT2C RHOA
Column: 41598_2024_68565_MOESM1_ESM.xlsx-ST15-Unnamed_15

Genes (125): MB21D2 PTPRU NRK SETD1B ERBB2 LRP1B CTNNA2 ESR1 FN1 PTEN RNF43 SMAD4 RBM15 SMARCA4 FAT1 SLC34A2 NRAS ULK1 BCOR KRAS HLA-A CDH10 ATF7IP FAT3 EBF1 RNF213 MAML2 CBLB HRAS PDGFRA ARID2 CDH11 EP300 RGPD3 ARID1B RHPN2 NTRK1 EGFR USP8 RPL5 CTNND2 MACC1 RUNX1T1 TRRAP TP53 DROSHA ATM ZEB1 KDM5C CDKN2A PER3 NSD1 NOTCH1 CTNNB1 RGS7 PSPC1 FCGBP MET RB1 CREBBP ARID1A BCR ZMYM3 KLF5 U2AF1 KDM6A PARP4 SPEN STAG2 APC RASA1 PTPRD PIK3CA STK11 PABPC1 PHF6 SUSD2 CSMD3 LATS2 RANBP2 CMTR2 ARHGAP35 BIRC6 USP13 KEAP1 FBXW7 NF1 ZNF521 RBM10 NFKBIE POLQ NCOA2 BRCA2 FAM135B EPHA7 DCAF12L2 NFE2L2 PPM1D KDR PIK3R1 BRAF CIC FGFR2 MAP2K1 TRIP11 CD209 PBRM1 TSC1 FLT4 FAT4 MGA FOXO1 KMT2D CUX1 KMT2C SETD2 USP6 BTK ARAF FGFR3 ZNF750 RET NCOR1 CUL3 NSD3
Column: 41598_2024_68565_MOESM1_ESM.xlsx-ST15-Unnamed_17

Genes (101): KMT2C GNA11 GNAQ CSMD3 PPP6C NCOR2 CTNND2 PTPRD DICER1 RGPD3 AFF1 RGS7 DCC NFKBIE POLQ BLM ATM FAT4 COL1A1 AKT3 MYH11 FAT3 CNOT9 CDK4 PTPRT B2M BRCA2 MLLT3 NRAS BCL2L12 PREX2 KRAS ROBO2 PTPRB CRNKL1 BRD7 CDK12 TSC2 TP53 RPL5 PLAG1 RHOA CDKN2A KMT2D CADM2 PIK3CA DDX3X PDCD1LG2 MEN1 ERBB4 MDGA2 COL6A3 CYP2C8 ATR RAC1 MECOM GRM3 PTEN TRRAP PTPRC KLF6 BCLAF1 ACSL6 SLC34A2 QKI NF1 POT1 PBRM1 ERCC3 ELL BAP1 CTNNA2 EPHA3 RB1 EIF1AX HSP90AB1 LRP1B IDH1 NSD1 CTNNB1 MAP2K1 ARID2 SMURF2 SETD2 PTPN6 HLA-A NF2 RET BRAF KNSTRN BRCA1 PRKCB KIT ESR1 CBL IKZF1 NBEA LIFR APC SF3B1 CUX1
Column: 41598_2024_68565_MOESM1_ESM.xlsx-ST15-Unnamed_19

Genes (52): MYH9 PREX2 ACKR3 PTPRT KRAS TP53 SETD1B ELL S100A7 NRAS NUTM1 PDE4DIP NOTCH1 STAT5B GPC5 ARID1A ERBB2 PTPRB PPP2R1A KMT2A ERBB3 KMT2D BRCA1 GRIN2A CDK12 PIK3CA RNF43 BRAF CREBBP CTNND2 KDM5C FOXL2 LZTR1 TRPM8 JAK1 TNC CSMD3 PIK3R1 LATS1 NF2 BRCA2 FAT1 ARID2 PTEN PTPRD RB1 ROS1 CARD11 FGFR1 CYLD NF1 KMT2C
Column: 41598_2024_68565_MOESM1_ESM.xlsx-ST15-Unnamed_21

Genes (64): ALPK1 DROSHA RBM10 NFATC2 CUX1 SMAD4 FAT1 ARID1B GNAS DCC SF3B1 KRAS FAM135B KDM5C CDH10 PTPRD KMT2C KDM6A TP53 CTNND2 BCOR CSMD3 PEG3 LATS1 ACVR2A KMT2D ARID1A COL6A6 ARID2 RNF43 PTPRT FMN2 IRS4 TGFBR2 SMARCA4 FAT3 NF2 CTNNA2 PTPN3 SMAD3 SETDB1 MAP2K4 SETD1B PCBP1 TRIM24 U2AF1 PIK3CA LRP1B BCORL1 ACVR1B LPA FAT4 WT1 ARHGAP5 BRCA2 FCRL4 SETD2 ATM FBLN2 COL1A1 CDKN2A MAP3K13 FBXW7 MARK2
Column: 41598_2024_68565_MOESM1_ESM.xlsx-ST15-Unnamed_23

Genes (104): MED12 CLTCL1 EPS15 ZBTB16 RNF213 BRD4 RB1 PIK3R1 ARID1B ZMYM2 BMP6 AR ROS1 CDKN1B GRIN2A XPO1 DCAF12L2 LRP1B EIF1AX JAK1 CUL3 ZMYM3 BRCA2 FAM174B ROBO2 U2AF1 BRAF SUZ12 ZFHX3 KMT2A ASXL1 TP53 BARD1 SOX21 CASZ1 AXIN2 SF3B1 TFRC GNAS ERBB4 PIK3CA ERBB3 CYLD KMT2D TSC2 RANBP2 SMARCA1 AKT1 AKT3 FGD1 PAX5 PREX2 APC IDH1 FOXA1 CAMTA1 NCOR2 KRAS ANK1 DCC CSMD3 CNOT3 NCOR1 LZTR1 NRAS CDK12 FBLN2 USP6 ARID1A RUNX1T1 SPOP RBFOX1 MGA KMT2C RNF43 SMAD4 CTNNA2 KDM6A FOXP1 IL6ST FAT3 FAT4 CTNNB1 RHOA SPEN KAT6A PRKCB PTEN ASXL2 PIK3CB NOTCH1 NOTCH2 MECOM USP9X PTPRC TBX3 PRDM1 ATM MYEOV HRAS ACVR2A SETD2 KAT6B MYH11
Column: 41598_2024_68565_MOESM1_ESM.xlsx-ST15-Unnamed_25

Genes (44): ERBB4 FLT4 PTEN KMT2C FAT1 ARID1B ARID1A KDM5C CUX1 PIK3CA FAT3 NF2 RNF213 MET ATG7 SMARCA4 SETD2 PTPRK SETBP1 KMT2D FAT4 MAP3K1 AKAP9 NF1 TP53 ATM SF3B1 CHD4 BAP1 ARHGEF10L RAP1GDS1 VHL TRRAP SPEN CREBBP CDK12 STAG2 ARHGAP35 LRP1B MTOR PBRM1 CLTC RANBP2 TGFBR2
Column: 41598_2024_68565_MOESM1_ESM.xlsx-ST15-Unnamed_27

Genes (75): TOP2A ACVR2A ITGAV CDKN2A PRKCB CTNNA2 AR TSC2 NSD1 PTEN RHOA CDK12 U2AF1 BCL9 APC PTPRT ARID2 BCOR PTPRD KMT2C TSC1 TRIM49C CLTCL1 NRG1 PIK3R1 RECQL4 ATM CYLD UBR5 RB1 NBEA FAT4 MYH9 CDH11 CSMD3 ERBB2 KMT2D CAMTA1 PWWP2A ZNF814 CACNA1D BCLAF1 BAP1 SETD1B FBXW7 NIN ARID1A PBRM1 BMPR1A MAP2K7 ERBB3 SOHLH2 BRAF PPP3CA NCOA2 ERBB4 CTNNB1 FAT3 FOXO1 CASP8 RELA TET1 TGFBR2 PIK3CA TP53 EPHA3 CDH1 DCSTAMP RNF43 LRP1B KRAS ATR SMAD4 CD209 SMARCA4
Column: 41598_2024_68565_MOESM1_ESM.xlsx-ST15-Unnamed_29

Genes (69): ZFHX3 MAX LZTR1 BIRC6 KMT2C MED12 ATM CHD4 ATF7IP RRAS2 PTEN DNMT3A U2AF1 ERBB3 ARID1B TP53 ESR1 NOTCH1 MTOR CCND1 CDC73 ACVR2A SOX17 PIK3R1 ARID1A INPPL1 FGFR2 KRAS MAP3K1 RB1 KMT2D MYCN MECOM NRAS CSMD3 RBM39 NFE2L2 ING1 ABL1 PTPN13 ERBB2 CTCF JAK1 ACVR1 ARHGAP35 FGFR4 PPP2R1A LSM14A BCOR AKT1 FAT1 TCF7L2 ABL2 RNF43 FBXW7 PIK3CA POLQ SPOP CTNNB1 CUX1 DICER1 BRAF FGFR1 NSD1 RNF213 PBRM1 FOXA2 SOS1 EIF1AX
Column: 41598_2024_68565_MOESM1_ESM.xlsx-ST15-Unnamed_31

Genes (36): AKT1 FAT4 PTEN LRP1B DGCR8 HRAS KMT2C KRAS RET BRAF PPP2R1A PABPC1 CUX1 ARID2 FAT1 HSP90AA1 MAP3K1 ARHGAP5 PPM1D DNMT3A USP6 COL2A1 TSHR PICALM TP53 FAT3 PIK3CA FGFR1 EIF1AX ARID1B NRAS STAG2 KMT2A ZFHX3 USP9X CHEK2
Column: 41598_2024_68565_MOESM1_ESM.xlsx-ST15-Unnamed_33

Genes (23): MUTYH ATG7 BCL10 RB1 TSC1 NBN PREX2 MARK3 CDKN2C ASXL1 HRAS BUB1B CDKN2A ACVR1 SMARCA4 VAV1 DNM2 SETD2 JAG1 CCNE1 TPR PPP2R1A CASP8
Column: 41598_2024_68565_MOESM1_ESM.xlsx-ST17-Table_S17_Deleteriousness_score_and_allele_frequencies_of_oncogenic_variants_belonging_to_the_most_essential_druggable_cancer-driving_genes_proteins

Genes (29): SMARCA4 CDKN2C TMED1 ATG7 SETD2 ASXL1 ODR4 CCNE1 NBN BUB1B ACVR1 DNM2 RB1 MUTYH MARK3 TSC1 BUB1B-PAK6 CASP8 CDKN2A BCL10 TOE1 TPR HPDL HRAS PRG4 PPP2R1A VAV1 PREX2 JAG1
Column: 41598_2024_68565_MOESM1_ESM.xlsx-ST17-Unnamed_68

Paper: PMC11339426 (part 2 of 2)
